Gene lists read by software from the paper's tables and supplementary files (Rummagene). Names were converted to human gene symbols, whatever the organism studied; row order is not kept.

Genes (22): ITGB3, BMP1, AHSG, TUBA3E, TUBB6, CFL1, THBS1, PFN1, TLN1, LIMS2, TLN2, ITGA2B, GP1BB, RAP1A, TUBB1, ACTN1, MST1, LTF, ACTG1, HPSE, MYH9, FERMT3
Column: 13058_2020_1373_MOESM1_ESM.docx-3-Gene
Caption: by the Italian National Serum Bank hosted at Ospedale Maggiore Policlinico of Milan (Fig. **1**)  Additional file 1: Table S1. Cancer cohort characteristics. Table S2. Peptides used as internal standards in this study. Table S3. E.Coli peptides used to evaluate instrumental variance in the LC-MRM validation assay. Table S4. Candidate peptide transitions employed for the LC-MRM validation assay. Table S5. Logistic regression analysis and validation of candidate peptide markers. Figure S1. Frequency distribution and histograms of molecular weight (A) and abundance (B) for unique plasma proteins identified across cases and controls. Enrichment of low abundance, low molecular weight proteins using nanoparticle capture is shown. Figure S2. Overlap of pathways identified by functional enrichment analysis across control and IDC cases (stages I-III). Enriched pathways were filtered for p < 0.05 and relevance in > 50% of samples. Figure S3. Correlation analysis of Filamin A peptides AUC in models 1 and 2. Pearson’s correlation coefficients are shown for each correlation pair. Analysis excludes outlier cases 22 and 44. Starred correlations: p < 0.001. Figure S4. Expression heatmap generated using the ProteomicsDB online analytical tool (https://www.proteomicsdb.org/)

Genes (55): GSN, A1BG, PLEK, RAB10, TUBB1, VCL, TLN1, H1-2, F13A1, DYNC1H1, RAP1B, CCL14, PITX2, BMP1, SLPI, LIMS2, HGFAC, TUBA1C, CFL2, ACTN1, DEFA1, TIMP3, FLNA, AKT3, SERPINF1, TLN2, ACTG1, HPSE, PARVB, ITGB3, F9, CFHR5, UBR5, TUBB6, FERMT3, ITGA2B, ACTG2, STMN2, TPM4, LTF, PFN1, CFL1, MST1, GC, GP1BB, TUBB2A, MYH9, FAM170B, ACTR3B, TUBA3E, AHSG, TUBA4A, RAP1A, FLNB, THBS1
Column: 13058_2020_Article_1373.nxml--Gene
Caption: a Diff (%) ≥ 50% between the IDC cases and matched benign controls (Table **2**)  Breast cancer candidate serum biomarkersDEFA1CCL14SLPIPFN1CFL1CFL2RAP1AHIST1H1CRAP1BSTMN2GP1BBRAB10TIMP3TPM4PITX2FAM170BLIMS2AHSGPLEKACTG2ACTG1PARVBSERPINF1ACTR3BTUBB4QTUBA3ETUBB1TUBA1CTUBA4ATUBB2ATUBB6F9GCAKT3A1BGHPSECFHR5HGFACFERMT3LTFMST1F13A1GSNITGB3ACTN1BMP1ITGA2BVCLTHBS1MYH9TLN1TLN2FLNBFLNAUBR5DYNC1H1

Paper: PMC7709252
